Gene lists read by software from the paper's tables and supplementary files (Rummagene). Names were converted to human gene symbols, whatever the organism studied; row order is not kept.

Genes (10): ATP5PF, F10, F11, F12, F2, F3, F5, F7, F8, F9
Column: ijmsv07p0398.nxml--Formulations; ijmsv07p0398.nxml--Formulation
Caption: Table **2**  Entrapment efficiency, particle size and polydispersity for each of the prepared formulaeF1F2F3F4F5F6F7F8F9F10F11F12F13F14F15

Paper: PMC2990076
